Paper: PMC10903022
Gene lists read by software from the paper's tables and supplementary files (Rummagene). Names were converted to human gene symbols, whatever the organism studied; row order is not kept.

Column: 13148_2024_Article_1648.nxml-Table_2-Reference_genec
Genes (18): CBFA2T3, CNTD1, FADS3, GCN1, KDM5B, KIF1B, MLLT1, MYOM2, NTM, POLR1D, RPH3AL, SLX4, TMCC2, TMOD3, TNXB, TRIM15, TRPM1, ZSCAN1

Column: 13148_2024_1648_MOESM1_ESM.docx-4-Reference_gene3
Genes (16): ADCY3, APOBR, C1QTNF4, CACNB3, ETV5, GMIP, GPN3, MTOR, NPC1, PSMC3, RSPH6A, SKOR1, TFAP2B, TMEM18, TRA2B, ZC3H4
